Paper: PMC10644861
Source: Rummagene, which extracts columns of genes from supplementary tables. Genes are given as human symbols even where the study used another organism, and not in the table's order.

Column: Table_1.docx-0-GeneCards
Caption: The original contributions presented in the study are included in the article/**Supplementary material**  Click here for additional data file
Genes (260): ABCB10, ABCB6, ABRAXAS2, ACSL1, ACSL3, ACSL4, ACSL5, ACSL6, ACTBL2, ACTC1, ACVR1B, AHCY, AIFM2, AKR1C1, AKR1C2, AKR1C3, ALDOA, ALOX12, ALOX15, ALOX15B, ALYREF, ANO6, ANXA1, ATF4, ATG16L1, ATG5, ATG7, ATP5F1A, ATP5F1B, AURKA, BANF1, BAP1, BECN1, BMAL1, CA9, CARS1, CASP8, CBS, CBX3, CCL5, CCT3, CCT4, CCT5, CCT6A, CCT8, CD44, CDKN2A, CFL1, CFTR, CISD1, CKB, CNBP, CNTNAP4, CP, CYB5R1, CYBB, DECR1, DHX9, DLST, DNAJB6, DPYSL2, DUT, EGLN1, EIF4A1, ELAVL1, ENO2, EPAS1, ERH, EWSR1, FAM120A, FANCD2, FASN, FBXW7, FH, FSCN1, FTH1, FTL, FTMT, G0S2, G3BP1, GABPB1, GCLC, GCLM, GNB3, GOT1, GPI, GPX4, GSS, GSTP1, GUCY1A1, H2AC1, H2AC21, HADHA, HDDC3, HELLS, HIF1A, HILPDA, HMGB1, HMGN1, HMOX1, HNRNPA1, HNRNPA3, HNRNPD, HNRNPL, HNRNPM, HP, HSP90B1, HSPA5, HSPA9, HSPB1, IDH1, IDH2, ITGA6, ITIH3, JUN, KBTBD3, KHDRBS1, KIAA1614, KSR2, LAMP2, LDHB, LONP1, LPCAT3, LRPPRC, MAP1LC3A, MAP1LC3B, MAP1LC3B2, MAP1LC3C, MAP3K5, MAP4, MAPK1, MDM2, MDM4, MIF, MT1G, MUC1, MUC16, MYC, MYH10, MYH9, MYL6B, NACA, NAP1L1, NCOA4, NEDD4, NF2, NFE2L2, NFS1, NGB, NOLC1, OTUB1, PANX1, PARK7, PCBP1, PCBP2, PCBP3, PDIA3, PDIA4, PDIA6, PEBP1, PFN2, PGK1, PLA2G6, PLIN2, PLXNA4, POR, PRC1, PRDX2, PRDX6, PRKAA1, PRKAA2, PRNP, PROM2, PTBP1, PTEN, RACK1, RB1, RIPK1, RNF113A, RPA2, RPL10, RPL13A, RPL15, RPL26, RPL30, RPL34, RPL36A, RPL38, RPL5, RPL7, RPLP0, RPLP2, RPS13, RPS3A, RPS4X, RPS7, RPSA, RTL1, RUFY1, RUFY3, RUVBL1, SAT1, SAT2, SESN2, SIAH2, SLC11A2, SLC25A31, SLC39A14, SLC39A8, SLC3A2, SLC40A1, SLC7A11, SMC3, SNRPA, SNRPC, SNRPD1, SNRPD2, SNRPF, SNU13, SOCS1, SREBF1, SRSF8, SSBP1, STEAP3, STYK1, TBC1D5, TEX264, TF, TFRC, TGFBR1, TIGAR, TNF, TNFAIP3, TP53, TRIM28, TUBA1A, TUBA4B, TUBB4A, UBA1, UCHL1, USP44, VAPA, VAPB, VDAC1, VDAC2, VDAC3, VIM, WBP11, WTAP, WWTR1, XRCC5, XRCC6, YAP1, YBX1, YTHDF3, YWHAB, YWHAE, YWHAG, YWHAZ, ZFP36

Column: Table_1.docx-1-FerrDb
Caption: The original contributions presented in the study are included in the article/**Supplementary material**  Click here for additional data file
Genes (240): ABCC1, ACO1, ACSF2, ACSL3, ACSL4, ACVR1B, AGPAT3, AIFM2, AKR1C1, AKR1C2, AKR1C3, ALB, ALOX12, ALOX12B, ALOX15, ALOX15B, ALOX5, ALOXE3, ANGPTL7, ANO6, ARRDC3, ASNS, ATF3, ATF4, ATG13, ATG16L1, ATG3, ATG4D, ATG5, ATG7, ATM, ATP5MC3, ATP6V1G2, AURKA, BACH1, BAP1, BECN1, BID, BMAL1, BNIP3, BRD4, CA9, CAPG, CARS1, CAV1, CBS, CD44, CDKN1A, CDKN2A, CDO1, CEBPG, CHAC1, CHMP5, CHMP6, CISD1, CISD2, CS, CXCL2, CYBB, DDIT3, DDIT4, DNAJB6, DPP4, DRD4, DRD5, DUOX1, DUOX2, DUSP1, EGFR, EGLN2, EIF2AK4, EIF2S1, ELAVL1, EMC2, ENPP2, EPAS1, FADS2, FANCD2, FBXW7, FH, FLT3, FTH1, FTL, FTMT, G6PD, GABARAPL1, GABARAPL2, GABPB1, GCH1, GCLC, GDF15, GLS2, GOT1, GPT2, GPX2, GPX4, HAMP, HAVCR1, HBA1, HELLS, HERPUD1, HIC1, HIF1A, HILPDA, HMGB1, HMOX1, HNF4A, HRAS, HSD17B11, HSF1, HSPA5, HSPB1, IDH1, IFNG, IL33, IL6, IREB2, ISCU, JDP2, JUN, KEAP1, KLHL24, KRAS, LAMP2, LONP1, LPCAT3, LPIN1, LURAP1L, MAFG, MAP1LC3A, MAP3K5, MAPK1, MAPK14, MAPK3, MAPK8, MAPK9, MIOX, MT1G, MT3, MTDH, MTOR, MUC1, MYB, NCF2, NCOA4, NF2, NFE2L2, NFS1, NGB, NNMT, NOS2, NOX1, NOX3, NOX4, NOX5, NQO1, NRAS, OTUB1, OXSR1, PANX1, PCK2, PEBP1, PGD, PHKG2, PIK3CA, PLIN2, PLIN4, PML, PRDX1, PRDX6, PRKAA1, PRKAA2, PROM2, PSAT1, PTGS2, RB1, RELA, RGS4, RIPK1, RPL8, RRM2, SAT1, SCD, SCP2, SELENOS, SESN2, SETD1B, SIRT1, SLC1A4, SLC1A5, SLC2A1, SLC2A12, SLC2A14, SLC2A3, SLC2A6, SLC2A8, SLC38A1, SLC3A2, SLC40A1, SLC7A11, SLC7A5, SNX4, SOCS1, SP1, SQSTM1, SRC, SRXN1, STAT3, STEAP3, STMN1, TF, TFAP2C, TFR2, TFRC, TGFBR1, TLR4, TMBIM4, TNFAIP3, TP53, TP63, TRIB3, TSC22D3, TUBE1, TXNIP, TXNRD1, UBC, ULK1, ULK2, VDAC2, VEGFA, VLDLR, WIPI1, WIPI2, XBP1, YWHAE, YY1AP1, ZEB1, ZFP36, ZFP69B, ZNF419
